Source: Rummagene, which extracts columns of genes from supplementary tables. Genes are given as human symbols even where the study used another organism, and not in the table's order.

Genes (1363): A2M, AARS1, AASS, ABCC3, ABCG1, ACAD11, ACADSB, ACO1, ACOX3, ACSF2, ACTB, ACTC1, ACTG2, ACTL8, ACTN4, ACTRT3, ACYP2, ADAM11, ADAM12, ADAM33, ADAMTS1, ADAMTS15, ADAMTSL5, ADCY9, ADGRG1, ADGRG2, ADGRG3, ADI1, ADM2, ADO, ADPRM, AFDN, AGA, AGFG2, AGO4, AHRR, AK8, AKAP7, AKAP8L, AKAP9, AKR1C1, AKT1S1, ALCAM, ALDH1A3, ALDH1B1, ALDH1L2, ALDH2, ALDH3A1, ALDH4A1, ALDH5A1, ALPK1, ALPK2, ALPP, ALYREF, AMIGO2, AMN1, ANAPC13, ANAPC15, ANGPTL4, ANKRA2, ANKRD2, ANKRD39, ANKRD42, ANKRD63, ANLN, ANO2, ANXA11, ANXA6, ANXA8, ANXA8L1, AOC2, AOPEP, AOX1, AP1M2, AP4B1, AP5S1, APC, APOBEC3B, APOBEC3C, APOL1, APOL2, APOL3, APOL6, ARC, AREG, ARFRP1, ARG2, ARHGAP17, ARHGAP18, ARHGAP28, ARHGEF12, ARHGEF2, ARHGEF37, ARID5B, ARK2C, ARMC10, ARMC5, ARMC7, ARMC9, ARNT2, ARRB1, ARRDC5, ARSB, ARSG, ASAP3, ASB9, ASIC1, ASIC3, ASNS, ASPM, ASS1, ASTL, ATAD2, ATAD3B, ATF3, ATOH8, ATOSB, ATP5F1B, ATP5MC3, ATP6V0A4, ATP6V0E2, ATP8A2, ATP8B1, ATP8B3, ATR, ATRX, ATXN10, AZI2, AZIN2, B2M, B3GNT3, B3GNT5, B4GAT1, BACH2, BBC3, BBIP1, BBS12, BBS9, BCAR3, BCL2L11, BCL7A, BCLAF1, BDH1, BDKRB2, BDNF, BEST1, BEST3, BET1, BEX2, BHLHE40, BICDL1, BIRC6, BLCAP, BLTP1, BMAL1, BMERB1, BMF, BMP4, BMP6, BMPER, BNIP3, BNIP3L, BOD1L1, BPTF, BTF3L4, BTG1, C14orf132, C17orf58, C1QBP, C1QTNF6, C1R, C1S, C1orf198, C3orf18, C5AR1, C5AR2, C5orf46, C9orf72, CA12, CACNA1H, CACNB1, CACNG4, CALD1, CALM3, CALR, CAMLG, CAP2, CARD16, CARMIL1, CARS2, CASP14, CASP4, CASTOR2, CAV1, CAVIN1, CAVIN2, CBX4, CCDC122, CCDC28A, CCDC80, CCDC85A, CCDC88A, CCDC9B, CCL2, CCL22, CCL5, CCN1, CCN2, CCNB1IP1, CCND3, CCNG2, CD24, CD70, CD82, CD99, CDA, CDC42EP3, CDCA7, CDCA8, CDCP1, CDH1, CDH12, CDH3, CDH5, CDK12, CDK5, CDK6, CDKN1A, CDKN2AIP, CDKN2B, CDKN2C, CDON, CDS1, CEACAM1, CEACAM19, CEBPB, CEBPG, CEMIP, CENPF, CERS6, CETN3, CFAP119, CFAP263, CFAP44, CFB, CFL1, CGA, CGN, CHAC1, CHD9, CHKA, CHML, CHPF, CHPT1, CHRNA9, CHRND, CHST11, CHST14, CLCN4, CLDN1, CLDN15, CLDN4, CLDN7, CLEC2B, CLEC2D, CLGN, CLIP4, CLPB, CLSTN2, CLU, CMC4, CNIH1, CNIH4, CNKSR3, CNN1, CNN2, CNNM1, CNTNAP3, COBLL1, COL11A2, COL15A1, COL17A1, COL1A1, COL3A1, COL4A6, COL5A2, COL7A1, COL9A2, COMMD6, COQ5, COX19, COX6B2, CPA4, CPAMD8, CPED1, CPLANE1, CPM, CREB5, CREBL2, CRELD2, CREM, CRIM1, CRLS1, CRYBG1, CRYL1, CSAG3, CSDC2, CSF1, CSF1R, CSKMT, CSRNP2, CTH, CTNND1, CTSH, CTTNBP2NL, CXCL11, CXCL2, CXCL3, CXCL8, CXXC5, CYB5A, CYP2R1, CYP4F11, CYSRT1, CYSTM1, CYTH1, D2HGDH, DAB2, DACT1, DAG1, DAGLA, DAGLB, DAPK1, DBP, DCAF6, DCUN1D3, DDIT3, DDIT4, DDR2, DDX39A, DDX46, DDX59, DDX60, DENND2B, DENR, DEPDC4, DHCR24, DHRS2, DHRS3, DHRS7, DHX58, DHX9, DIAPH3, DIO2, DISC1, DKK1, DKK3, DLC1, DMBT1, DMD, DMGDH, DMPK, DMTN, DNAH14, DNAH17, DNAH5, DNAJA4, DNAJC1, DNAJC12, DNAJC13, DNASE1, DNHD1, DNMT3A, DOCK1, DOCK10, DOCK3, DOCK8, DRAM2, DST, DTWD1, DUSP1, DUSP4, DUSP5, DUSP6, DYNC1I2, DYSF, DZIP1, E2F5, ECH1, ECM1, ECT2, EDN1, EDN2, EDNRB, EEA1, EFCAB11, EFEMP1, EFHD1, EGLN3, EGR1, EHD1, EHF, EIF1, EIF1B, EIF5A, EIF5A2, EIF5AL1, ELAC2, ELAPOR1, ELF3, ELFN2, ENTREP3, EPB41L1, EPB41L3, EPB41L4A, EPGN, EPHA6, EPHB2, EPHX4, EPS8L2, ERCC6, ERCC6L, ERG, ERG28, ERICH2, ERN1, ERO1A, ERO1B, ERRFI1, ESF1, ESRRG, ETNK2, ETNPPL, ETV4, ETV5, EVPLL, EYA3, F2R, F8, FA2H, FAAH2, FABP3, FADS1, FAM124A, FAM167A, FAM174A, FAM222A, FAM241A, FAM78A, FARP1, FASTKD5, FAT4, FBLIM1, FBLN5, FCGRT, FDFT1, FER, FEZ2, FGF1, FGF13, FGF21, FGFBP1, FGFR2, FHL1, FIGN, FKBP3, FKBP7, FLNC, FLRT1, FLVCR2, FN1, FNDC10, FNTA, FOS, FOSB, FOSL2, FOXA1, FOXC1, FOXC2, FOXL1, FOXRED2, FRA10AC1, FREM2, FRMD5, FST, FSTL1, FSTL3, FUBP1, FUS, FUT1, FYRD1, FZD10, FZD2, GABPB2, GADD45A, GAGE12G, GAL, GALNT1, GALNT13, GALNT7, GALNTL6, GATA3, GBP5, GCNT2, GCSH, GDF11, GDF15, GDPD1, GEM, GFPT1, GFPT2, GINM1, GLIPR2, GLRX2, GLUL, GM2A, GNA14, GNG11, GOLGA4, GOLGB1, GOLIM4, GPC5, GPER1, GPHRA, GPLD1, GPR153, GPR176, GPR37, GPRC5B, GRAMD1B, GRB10, GRB14, GTPBP2, GYG2, H1-0, H4C3, HAUS6, HBE1, HCAR2, HCN3, HEATR5A, HEBP2, HEG1, HERC3, HERC5, HERC6, HES1, HEY1, HHAT, HIC2, HIP1R, HKDC1, HMGN5, HNF4G, HNMT, HNRNPDL, HNRNPM, HOGA1, HOXA11, HOXA7, HOXB13, HOXB2, HOXB3, HOXB8, HOXB9, HOXD9, HPD, HPDL, HPF1, HPRT1, HRH1, HS6ST3, HSD17B14, HSD17B7, HSPA6, HSPB8, HSPBAP1, HSPE1, HTRA3, ICA1, ICAM1, ID2, IER3, IFI44, IFI44L, IFIT1, IFIT2, IFIT3, IFITM2, IGFBP4, IGFN1, IKBKE, IL11, IL13RA1, IL1A, IL1B, IL20RB, IL2RG, IL4R, IL6, IL6ST, IL7R, IMPDH1, INAFM1, INHA, INHBB, INHBE, INSIG2, INSL4, INTS3, IQCB1, IQGAP2, IRAK2, IRF1, IRF2BPL, IRF7, IRS2, ISCU, ISG15, ISG20, ITGA2, ITGB3BP, ITGB4, ITM2A, ITPR2, ITPRIP, JAG1, JAK3, JMJD1C, JPH2, JUN, JUNB, KANK4, KATNAL1, KCNG1, KCNH1, KCNIP3, KCNJ12, KCTD13, KDM6B, KDM7A, KHK, KIAA0040, KIAA0319, KIAA0513, KIAA0586, KIAA1217, KIF13A, KIF14, KIF18A, KIF20A, KIF20B, KIF21A, KIF21B, KIF4B, KIF5B, KIFC1, KITLG, KIZ, KLF10, KLF11, KLF4, KLF7, KLHDC7B, KLHL13, KLHL4, KLRG2, KMT2D, KPNA2, KPTN, KRCC1, KREMEN1, KRT14, KRT16, KRT8, KRT86, KTN1, LAMB3, LAMP3, LANCL2, LARP6, LDAF1, LDB3, LFNG, LGALS3, LHX4, LIAT1, LIMK2, LIMS2, LOC105377805, LONRF3, LOX, LPAR5, LPO, LRATD2, LRP1B, LRP2, LRP3, LRRC20, LRRC45, LRRC61, LRRC75A, LRRC75B, LRRC8C, LRRN2, LSM12, LSM5, LSS, LTBP1, LTBP4, LUC7L3, LURAP1L, LXN, LYPD3, LYPLAL1, LYRM1, MAFA, MAFB, MAFF, MAFK, MAL2, MAMDC2, MAML2, MANSC1, MAOB, MAP1LC3B2, MAP2, MAP2K6, MAP3K14, MAP3K15, MAPRE3, MARVELD1, MARVELD2, MATN2, MBNL2, MBNL3, MCC, MCEMP1, MCL1, MCM5, MCUB, MDGA1, MED11, MED16, MEOX1, MEST, MET, METTL21A, METTL23, METTL25B, METTL5, MEX3C, MFAP5, MGLL, MICAL2, MILR1, MITF, MKI67, MKKS, MKNK2, MLXIPL, MMD, MMP12, MMP17, MMP2, MMP24, MNAT1, MNMIP1, MOCOS, MORC4, MORN2, MORN4, MPHOSPH6, MPP7, MPPED2, MPV17L2, MRPL27, MRPS10, MRPS24, MRRF, MSH5, MSRB1, MST1R, MT1E, MTHFR, MTUS1, MTUS2, MUC13, MVB12B, MXD1, MXD3, MXI1, MYCL, MYEOV, MYH10, MYL6, MYL9, MYLK, MYLK3, MYO15B, MYO1G, MYZAP, N4BP3, NAPA, NBPF1, NCEH1, NCF2, NCOA2, NDST1, NDUFAF2, NECAB2, NECTIN2, NEK3, NEK6, NEMF, NES, NEXN, NFE2L2, NFIL3, NGEF, NGLY1, NIBAN1, NIN, NIPBL, NKTR, NKX3-2, NLRP1, NMI, NMNAT2, NMRK1, NMU, NOG, NOTCH3, NPAS2, NPC1, NPNT, NPR3, NPY4R2, NR4A1, NRDE2, NREP, NRIP1, NRP2, NRXN3, NT5E, NTHL1, NTS, NUAK1, NUAK2, NUDCD2, NUDT4, NUP62CL, NUPR1, NXN, NYAP2, OAS1, OAS2, OASL, OAT, OBSL1, OCIAD2, OCLN, OLFM1, OLFM2, OLFM4, OLFML1, OLFML2A, OLFML2B, OPA1, OPN3, OR51B5, OSCAR, OTUB2, OTUD1, OTUD7A, P2RY6, P3H2, P4HA1, P4HA3, PABIR3, PABPC1L, PAIP1, PALM, PALMD, PAPPA2, PAPSS1, PAPSS2, PARD3B, PARVA, PCDH1, PCED1B, PCOLCE, PCSK1, PCSK7, PCYT2, PDGFRB, PDGFRL, PDIA4, PDK4, PEG10, PFDN4, PGAM1, PGBD5, PGM5, PGRMC2, PHACTR2, PHF3, PHGDH, PHLDA1, PHLDB3, PICALM, PID1, PIGP, PIMREG, PINK1, PIP5K1B, PITPNC1, PITX1, PKD1, PKIB, PLA2G15, PLAAT4, PLAC1, PLAC8, PLAUR, PLCB2, PLCB4, PLCD4, PLCG2, PLEK2, PLEKHA4, PLEKHG1, PLEKHG4B, PLIN4, PLK1, PLK2, PLK3, PLPP3, PLXNA3, PLXNB3, PMAIP1, PMEPA1, PNN, PNPLA1, PNRC1, POLA1, POLR3H, POP1, PPA2, PPARG, PPCS, PPFIBP2, PPIB, PPIG, PPIL6, PPM1H, PPP1R10, PPP1R15A, PPP2R2B, PPP2R2C, PPP3R1, PRELID3A, PRICKLE1, PRIM1, PRMT7, PROSER2, PRP4K, PRPH, PRR15, PRR19, PRSS12, PRSS56, PRXL2B, PSG2, PSG4, PSG5, PSMD1, PSPC1, PSRC1, PTGES3, PTGS1, PTGS2, PTK6, PTP4A3, PTPDC1, PTPN14, PTPRQ, PTPRU, PXK, RAB17, RAB20, RAB3A, RAB3B, RAD21, RAET1E, RAET1L, RANBP2, RAPGEF2, RAPGEF6, RARRES1, RARRES2, RASAL2, RASD1, RASD2, RASL11A, RASSF2, RBCK1, RBIS, RBM12, RBM14, RBM4B, RBPMS, RCC1L, RDH10, REL, RELB, REV3L, RFX3, RFX7, RGL3, RGS9, RHEBL1, RHOB, RHOF, RHOV, RIBC2, RIC8A, RIF1, RIGI, RILPL1, RIMKLB, RNASE4, RNF112, RNF125, RNF144A, RNF146, RNF149, RNF150, RNF157, RNF170, RNF223, ROCK2, RP2, RPL22L1, RPL39, RPS10, RRAGC, RRAGD, RSAD2, RSPH3, RSPO3, RTEL1, RUMY1, RYR2, S100A14, S100A3, S100A4, S100P, S1PR3, SACK1A, SACK1D, SALL4, SAMD5, SARS2, SAT1, SBSPON, SCAMP5, SCARA3, SCARA5, SCARF2, SCD, SCFD2, SCN4A, SCN9A, SCNN1A, SDC2, SDC4, SDHA, SELENOF, SEMA4C, SEMA4F, SEMA6B, SEMA7A, SERINC2, SERINC5, SERP1, SERPINE2, SESN2, SETBP1, SF3B6, SFPQ, SFXN2, SH2B3, SH2D2A, SH3GL2, SH3RF2, SH3RF3, SHANK3, SHOC1, SHPK, SHROOM2, SIAH1, SINHCAF, SKA1, SLAIN1, SLC12A3, SLC12A7, SLC18B1, SLC1A3, SLC20A1, SLC22A15, SLC22A23, SLC25A12, SLC25A29, SLC25A37, SLC2A13, SLC2A3, SLC35A4, SLC38A6, SLC39A10, SLC43A1, SLC4A8, SLC6A15, SLC7A6, SLFN12, SLFN5, SLPI, SMAD3, SMARCD3, SMC2, SMKR1, SMOC1, SMOX, SMPD4, SNAI2, SNRNP25, SNX24, SNX25, SOCS1, SOCS2, SOCS3, SORBS2, SORT1, SOWAHC, SOX9, SP8, SPATA17, SPINK6, SPOCK1, SPON2, SPRY1, SPRY2, SPRY4, SPTB, SPTLC3, SQSTM1, SRBD1, SRD5A3, SRGAP3, SRRT, SRSF2, SRSF3, SRSF6, SSC5D, SSTR2, STARD13, STAT4, STC1, STC2, STEAP1, STING1, STPG1, STX11, STXBP6, SUGCT, SULT4A1, SUOX, SVEP1, SVIL, SYNE1, SYNE2, SYNPO, SYT12, SYT7, TACR1, TACSTD2, TAF13, TAF5, TAGLN, TAGLN2, TANGO6, TBC1D17, TBCB, TBKBP1, TBX2, TBXA2R, TCIM, TCP11L2, TENT5B, TET2, TGDS, TGFA, TGFBI, TGFBR3, TGM1, THAP10, THBS1, THSD4, TIMP4, TIPE1, TJP2, TLCD2, TLCD5, TLE1, TLE4, TLL1, TM2D1, TM4SF1, TMC5, TMCC1, TMCC3, TMEM120A, TMEM140, TMEM178B, TMEM182, TMEM184A, TMEM192, TMEM35B, TMEM44, TMEM45B, TMEM54, TMEM79, TMPRSS5, TMT1A, TNC, TNFRSF21, TNFSF13, TNFSF9, TNNC1, TNNT2, TNRC6B, TNS3, TNXB, TOE1, TOGARAM2, TONSL, TPBG, TPM1, TPPP, TPR, TPRN, TPT1, TRAK1, TRAM2, TRANK1, TRAPPC6A, TREM1, TRERF1, TRIB3, TRIM29, TRIM5, TRIM66, TRPV3, TSC22D1, TSPAN1, TSPAN8, TTC3, TTC38, TTC39A, TTC9, TUB, TUBA1B, TUBB, TUBB3, TUBB6, TUBE1, TXNIP, TYW5, UACA, UBALD2, UBAP2L, UBE2A, UBE2D4, UBE2L6, UBE4B, UBR3, UCHL3, UCP2, UGT1A7, UHRF2, ULBP1, UNC13A, UNC5B, UNC5CL, USF3, USH1C, USP2, USP24, UTP18, UTRN, VAMP4, VARS2, VAV3, VCP, VEGFA, VGF, VGLL3, VHL, VIPR2, VIT, VMP1, VPS13A, VPS13C, VPS29, VSIR, VWA5A, WARS2, WASHC3, WDR31, WDR45, WFDC1, WIPI1, WNT11, WNT5A, WNT7B, WSB1, XAGE2, XBP1, XKRX, YEATS4, YIPF4, YLPM1, YPEL5, ZBTB12, ZBTB22, ZBTB38, ZC3H12A, ZC3H4, ZC3H8, ZC4H2, ZCCHC9, ZCWPW1, ZDHHC11, ZFAND3, ZFAND6, ZFP36, ZFP36L1, ZFX, ZFYVE16, ZHX2, ZNF207, ZNF219, ZNF326, ZNF333, ZNF488, ZNF618, ZNF641, ZNF697, ZNF775, ZNF804A, ZP3, ZSCAN5A, ZSWIM9
Column: bgab098_suppl_supplementary_table_7.xlsx-Table_S4-gene_id
Caption: log2 (fold change) >2 (215 upregulated genes and 134 downregulated genes) (Supplementary Figure S1E, **Supplementary Table S7**)  Click here for additional data file

Paper: PMC8598382
